Paper: PMC12618184
Source: Rummagene, which extracts columns of genes from supplementary tables. Genes are given as human symbols even where the study used another organism, and not in the table's order.

Column: JCMM-29-e70754.nxml-TABLE_1-ID
Genes (6): MERTK MS4A6A SYK XBP1 ARHGAP25 SAMSN1

Column: JCMM-29-e70754-s003.xlsx-diffgene_logFC_1-Table_S1_Differentially_Expressed_Genes_from_the_GSE108000_Dataset_in_Multiple_Sclerosis
Genes (615): TREM2 GDF10 TNFRSF11B CHRM4 PLEKHG3 LIPE ITPR2 MATN2 S100A11 SLC5A11 HLA-DMA LPL SIRT2 SCARA3 MILR1 EML2 EPS8 CMTM3 SLAMF8 MYCN TPPP DAO CD53 ATP1B2 ISG20 GPR65 FYB1 CNN3 SYK FCGR2C ADCY7 CNTN2 IFI44 SWAP70 SNX10 MAP3K1 MBP TNC OGFRL1 MERTK MSANTD3-TMEFF1 FSTL1 MBNL1 DAAM1 ABCA1 SHROOM1 NDST1 MFSD6 HID1 ARRDC4 C3 TTYH2 CCL3 EMP3 PLSCR4 RGS1 C1QC MIGA1 STK40 NEXN SAPCD2 PRKAG2 TGFB3 HLA-DPA1 RCOR2 LILRA6 LDB3 NRBP2 LILRB1 GEM SMCO4 MCAM MS4A6A DENND2D SLAMF7 ASAH1 MSRB3 TMEM259 ELOVL1 GLDN SAMSN1 MYBPHL ACP5 RBP1 LGALS9C CDKN1C ARHGDIG PABPC1 HLA-G AEBP1 PLA2G15 HPSE SAMD9L DPYSL3 KIF1A C10orf105 KANK2 ALKAL2 PLXNB1 HMOX1 CPVL CCR1 YBX3 HINT3 VSTM2B HAPLN2 C1QB PLK5 PLEKHA4 CD84 IGSF6 COL8A2 NDRG3 IRF8 MYH7B RFTN1 PCSK1N PLXNB3 EPCIP MAOB RHBDL2 SLC15A3 GJB1 CERCAM ACOT7 CCDC85B MGST1 MFAP4 DIRAS3 FRMD3 PLEKHO2 S100Z CARD16 ZFR2 CPT1C MAST3 GAMT ASPHD1 GNG12 MGAT4A SCIN S1PR3 ZFYVE16 GRN TNFSF13B IL33 COLEC12 IFNGR1 PLBD1 FCGBP DAB2 HLA-DMB TLE2 IFI44L ANXA1 ANXA2 RNF122 FLI1 KLHL6 UBAP1L CCL2 TPRN EVI2B GBP2 PLAAT4 HHATL XBP1 SRGN DRC1 FPR3 PDE3B S100A6 MAPK8IP1 FGR CXCR4 MSN KCNH8 BTBD17 HLA-C TMEM121 ABCC3 VASP PLAU ADAP2 ANGPT1 RUNX3 PCBP4 ARHGAP25 FBP1 TNFAIP2 IL15 TGFBR2 TGFBI HLA-DQB1 DHCR7 PLSCR1 EMP1 NABP1 CD22 APOE H1-2 TNS3 PLEKHF2 MFSD1 TJAP1 SLC40A1 MS4A14 CD83 UBE2S CDK18 MAPK8IP3 C5AR1 CEBPG CLIC2 SASH3 GYPC DAPK2 IGSF8 C4B TYMS FABP5 DOHH UGCG SLC35B2 PALLD MAL DACT3 HDAC11 SFTPC ADIRF CMTM5 LDOC1 FUS LCP2 BCL2A1 TMEM151A MYRF PTPRC ASIC1 VAMP8 DNAJB2 MS4A7 FBXO30 RASAL1 NIPAL4 NANOS1 CAPG CFI CHI3L2 CTSC CASP1 CMTM7 OMG HCLS1 C1R SEMA7A PRSS23 HLA-DRB4 CKB NISCH GPNMB BATF WWC1 NUCB2 HLA-DRB1 FAS ATF6B FKBP11 IL4I1 TMEM176B OPLAH CD68 CPNE4 ACKR3 DTNA TSPOAP1 SLA PNMA8B RAB11FIP4 PANX1 B3GNT5 SOX6 ITPRIPL2 CD33 LGI3 MVK ADSS1 PAPOLA STMN4 FTCD RCSD1 ZHX1 P4HTM TLR3 MAG PLA2G7 MOAP1 CTSB RAB13 FAM107A HERPUD1 COL9A3 NDRG1 SCG5 KIF19 TFEC QDPR DEFA3 TNFRSF12A ZFHX3 TECR PICK1 CNTFR CDC42EP1 NCF2 P2RY8 PLCXD3 NAMPT CD63 EML4 ALPK3 IFIH1 SSPN IL10RA PXDN SOAT1 AMIGO2 APOC1 SPARC MAP7D1 VSIG4 GOLIM4 CEND1 SDCBP ALOX15B AGPAT2 CLIC1 ACTN1 FA2H LARP7 BTG1 IFNGR2 PIK3CG SLC7A7 SUSD1 LMTK1 PIRT OLIG1 SIPA1L2 VAV1 IGLL5 LY86 RBMS1 NIBAN1 HLA-DQA1 DPP4 OLR1 CD14 IGF2BP3 KIAA0930 SRPK3 PIM1 KIF1C B2M FCGR2A TMEM59L PDE6B IGLL1 MID1IP1 ADORA1 BBOX1 HLA-E BDH1 CMKLR1 CHIT1 SYNC CYBB LTA4H C20orf141 LCP1 FSCN1 ADAP1 DPEP2 HLA-DRB5 ITGB3 TRIB1 SFN HLA-B SOD2 CARNS1 LLGL2 MGAT3 FAAH DSE CMTM6 S100A10 GAB3 CYBA CCR5 PPP2R2C PAQR6 MAP3K10 GIMAP2 ATP6V0E2 AQP4 SLFN11 MOBP GLRX TMEM125 SEMA3B MS4A4A SERPINA3 RGS10 TMEM235 EFEMP1 NKX6-2 PHEX ASCL2 VIM PPARG HLA-DQA2 HSD11B1 NINJ1 HPGDS VCL SNX22 LGALS3 LYN COL8A1 HEXB RRAS2 MSR1 SAT1 A2M H2AC20 CCL18 SEPTIN4 RAB23 IFI16 CCL4 ITPRID2 TPST1 PACS2 FAM20A GJC2 JCHAIN PAQR4 FABP7 RAB42 DDR2 TASL ZNF775 DRD4 LDAF1 F3 LGALS1 CEBPA CHI3L1 PYCARD ERBIN SUN2 RCN1 SULF1 TM7SF2 ADAMTS14 METRNL PDIA2 HLA-DRA TMEM51 F11R PRRX1 CIRBP ARHGAP15 SLC5A3 DYSF CA14 S100A4 FGF20 PPP1R3C OLIG2 GNB4 CAT ALOX5AP MAPK4 FPR1 H1-3 CFD CD44 TCEAL6 CTSH SIGLEC8 PKD2L1 SEZ6L2 SERPINI1 USP5 TNNI2 FZD7 CITED4 CNP APLP1 CNDP1 MEI1 LILRB5 LIMS1 SPNS2 CES4A ADORA3 RAB4B CBLN4 MYBPH PRR18 PTGDS MCUB PARP14 YAP1 FTL HLA-DPB1 HCST CGNL1 TAB2 SQOR GPX1 CH25H OGDHL BTBD16 MAGED4B BCAS1 DLEC1 IKZF1 PLXDC2 MAN1C1 SEC14L5 SORBS1 NACAD FGD3 PALM3 ZEB1 TUBGCP6 IL7R SERPINH1 KCTD12 TLR2 MAN1A1 SGTA TGFB2 USH1C PRPH LILRB3 RNASE6 IFI30 CLASRP FCGR2B HGF ABCC8 MAFB GPIHBP1 ID4 CD163 PLCE1 PYGL ARHGDIB CP NCDN CSTB CCRL2 ELAVL3 IGFBP7 FCGR3A LY96 PLEK APBB1 CYTIP SPP1 AGAP3 ANG C1S CASP4 BCL6 MAP1LC3A ADAMTS8 ROGDI MYL12A KCNJ9 SLC22A31 LHFPL2 ASPA EHBP1 EIF4EBP1 MTHFD2 ANOS1 PDPN TYROBP TBC1D13 TUBB6 GNG8 PLEKHA2 NUPR1 TLR7 EVI5L NPC2 PLLP LAPTM5 TENT5C DHRS3 TIMP1 P2RY2 KCNE3 TSPAN6 C1QA APBA2 NDUFS2 RBP7 DNAJB1 PLOD2 RPS6KB2

Column: JCMM-29-e70754-s005.xlsx-Sheet1-Table_S2_Differentially_Expressed_Genes_from_the_GSE227781_database_in_Multiple_Sclerosis
Genes (598): FOS MERTK RFX2 CFAP52 PRKCH PLCE1 STAT4 CCDC85A GABRA4 EMCN SV2C SORBS1 RERG ROR2 DIAPH2 ABCC9 FMN2 ADORA2A A2M IQSEC3 EYA1 ZNF423 GLIS3 TNC KCNK2 PALMD TTN CACNG8 TMSB10 SH3GL2 TSHZ2 TBC1D1 MAML2 FAM153A ESR1 VWA3A SLC22A10 ZIC2 ARHGAP15 DPYSL3 AFF2 SLC1A3 CELF2 FLI1 MAOB PLEKHA5 COL5A3 TOP6BL PAMR1 HLA-DRB1 NR2F1 SHROOM3 CABP1 ABLIM1 LYPD6B ERN1 CLVS2 DISC1 GRM4 SCN7A SNED1 TCERG1L RBM20 FANK1 FAT3 FRMPD4 CFAP44 PFKP GLRA2 THSD4 SAMSN1 ARHGAP26 TRHDE PNMA2 EFNA5 RGS20 RIN3 ANOS1 FGF2 ALPK1 LAMA4 CUX2 LINGO2 PLCL2 MGAT5B SYBU CHSY3 CEBPD ITGA9 COBLL1 RASGRP1 LRMDA RHBDF2 BCL11B NR4A1 FSIP1 TPRG1 GPX3 MYO3B ADCY8 ZFHX3 EPHA6 APOE MSR1 RGL3 PTH1R C3 SDC2 CNR1 B3GLCT ALOX5 ITPR1 STOM SLC8A1 ST8SIA4 ABCA9 RNF144B SPATA17 SEL1L3 HGF PLSCR4 FHOD3 LAMA1 ZNF385D GRIA1 PTPRC RUNX1 CCND3 BMPR1B DOCK2 CDHR3 HRH1 ENTPD1 SLC7A5 SIDT1 NRG4 LY86 CPE TPM1 CCSER1 ADGRL2 NAMPT SCIN KIAA1217 PCSK2 GLIS1 CCN2 F3 SVIL CADPS2 CACHD1 ZFP36 ARSJ CSGALNACT1 PIK3R3 ID2 FSTL4 GRIN1 GPRIN3 CSF2RA ITPKB VIM PIK3R5 SLC12A7 IGFBP5 CARMIL1 ANO3 MAMDC2 KCNQ2 DRC11 PTCHD1 MX2 SOX5 AR SGPP2 RIMS2 ABTB3 ZC3HAV1 IFITM3 SPARCL1 EFEMP1 HTR1E SYTL4 SLC2A5 DNAI1 FAM20A ADM GYG2 PARD3 ARHGAP10 CDH22 GABRG1 GABRA2 SRRM3 DAPK1 EGR1 ATP2B2 SLCO1C1 GNG2 MOXD1 ARHGAP25 ALDH1L1 ODAD2 PHYHD1 HHAT FRMPD2 HIF3A CPAMD8 IRAG2 LRRFIP1 RYR3 COL4A2 EZR PRKCG CD38 GREM2 CFAP46 DENND3 PRR16 ITGA1 EPB41 GMPR STARD8 SYK NHS SLC30A10 MKX SLIT3 MAN1C1 SERPINI2 FGFR3 CLSTN2 IER2 LYN INPP5D HCN1 CHD5 GINS3 CPNE8 ARMC3 SORBS2 SAMD3 FAM107A FCGBP ADGRV1 GABBR2 ARL4C JDP2 TFRC NPAS1 DACH2 KCNK13 WNK2 LRAT ZFP36L1 SSR4 PLCH1 MAPK4 MYO1F KLHL1 ACTN1 CD44 FBLN1 CRISPLD1 COL21A1 ARHGAP42 IFNLR1 SLC25A18 KIAA0319 BASP1 CTSB OSBPL3 SRGN MAOA WSCD2 CHRM3 ETV6 CFAP54 TGFBR1 IQGAP2 TTC29 FYB1 AGBL1 FLRT2 HSPB8 PTK2B FBXO16 GULP1 ACSS3 ZNF385B HMOX1 CFAP73 COL23A1 ARHGAP24 ZFP36L2 LRRC9 RAP1GAP2 LMO3 RFX4 SPTAN1 PLCG2 LAPTM5 IKZF1 PLCXD3 HSPB1 NRP1 KCNQ3 SNTG2 CST3 FMN1 CNKSR2 BAIAP2 YBX3 SNRPA NR4A2 YAP1 TENM2 ABCC4 CYFIP1 MYO1B TNFRSF1B TFPI NIPAL2 MYT1L ADRA1A AKAP13 ZNF804B DDR2 ITPR2 LYPD6 SLC4A4 PDE3B GRM1 RALGPS2 PLXDC1 MPPED1 FAM149A SMAD3 USP53 TPD52L1 ENTREP1 DOCK8 DNAI7 CDS1 PDGFRB CP SLC38A1 FGD5 TMEM232 VCL CFAP221 GABRB1 GPC6 DIAPH3 DOCK6 WDFY4 ADGRF5 TOGARAM2 MAN1A1 ITGAX CFH PCED1B XBP1 IGFBP7 HLA-DRA COL5A2 SMYD3 MS4A4A ETS1 TMEM156 DDIT4 TIMP1 BMAL2 THRB F13A1 RYR1 CABLES1 FRAS1 SNCAIP HPSE2 FLT3 SEMA3A PLA2G4A PDGFD RAB20 ME3 TMEM266 PTCHD4 LRRK1 NTN4 ADCY2 COL20A1 CERS6 UNC13C SP100 ADAMTS3 CARD11 DUSP1 LCP2 ERG ETS2 TOB1 PIK3AP1 SOX6 AHNAK CDH18 IER5L IGF2BP3 CBLN2 CFAP299 KLHL6 KCNQ5 CLU GJA1 CTNNA2 BICC1 LEF1 TOX PTPN14 PRSS23 SLC26A4 MDFIC MFSD2A TRPC5 STAMBPL1 ARMC9 VASP PTPRG GLI3 ITGA8 HYDIN HLA-B PAPLN PDGFB ZNF804A STON2 PECAM1 HLA-E CD74 PRDM16 CNTN4 CLDN5 PAWR SLC38A5 ERICH3 NEBL CFAP43 CFAP206 CLSTN3 FOXP2 CEMIP ST6GALNAC5 PDE4A ARHGAP18 ITIH5 SRRM4 DEPP1 RBPMS ZMAT4 MAP3K21 PRKG1 CDC42EP4 SORCS1 DNAH11 IL4R MAP3K20 B3GAT2 CNTN5 LINC02798 KCNMA1 MTSS2 MME KCNT1 DLGAP2 ADAM33 PPARGC1A FOXN3 BNC2 SERPINH1 NRG1 SYTL3 AEBP1 TTC34 ACOT11 SAT1 EGFL7 DGKH FAR2 BMP2K IGFBP2 MEF2C DCLK1 ANKFN1 APBB1IP FABP5 JUNB STAB1 FOSL2 B4GALT1 IRF8 RBM47 PALD1 FRMD6 DNAAF1 RASD1 TGFB2 EYA2 CSF1R SYN3 CCN1 PLCB4 SH3RF3 GPC4 VAV3 CD83 C12orf42 CYBB TIMP3 PLCB1 CMKLR1 SHISA6 CAMK4 PARP8 ST8SIA1 HOPX SLC7A9 TESC ADAM28 COL24A1 MS4A6A RNASET2 PDZRN3 TRPM2 CHST15 BHLHE40 HRH2 NPAS2 SLCO2B1 COL26A1 CDKN1A MFHAS1 SEC24D CNN3 CYSLTR1 NHSL1 ASIC2 ARHGAP29 RGMA C8orf34 STXBP5L EMP2 UNC13A SLC7A11 CPED1 SLC11A1 VEGFA HTR2C OGFRL1 ITGA6 CD109 ATP1A2 WNT5B TNFAIP8 RORA USP43 TLR2 DNAH2 EFHD2 PACRG EYS LRRK2 CGNL1 MCC SLC25A21 MAMLD1 SRGAP2B EPHB6 PAPSS2 SYNPO2 TYMP FLVCR2 GPR85 UNC5D BMP6 MAGI3 ELN WWC1 KCNH7 CACNG3 GALNTL6 NCK2 TGFBR3 PLA2R1 MAP3K8 DCDC2 ABCA1 KITLG ATP8B4

Column: JCMM-29-e70754-s002.xlsx-sig_result-Table_S4_List_of_all_eQTL_genes_correlated_to_MS_IMSGC
Genes (846): GORASP1 CWC15 CCDC82 H6PD WARS1 NDFIP1 PHLDB3 CA6 FBXO38 LDHC DLG5 PHF2 CLEC12A LSP1 FNBP4 CCL5 PSMA4 CD37 PSD4 AKAP10 AGER SUMF1 CAMTA2 VPS33B N4BP1 VWA8 CERS5 SUSD1 HOXA5 KRT77 MPEG1 MPZL2 CCL3L3 FAM153A IFIT5 PCMT1 TAGAP LAMP5 CEP68 ILDR1 HPD RFTN1 NOTCH4 LIMA1 CPT1B ID3 MPV17L2 AP5B1 STK33 SPPL3 ADTRP RBM11 RPS8 TBC1D9 THRA OPTN DNAJC15 NIPSNAP3A TSC22D2 ARC FAM221B MKRN2 JAML PNMA8B GIMAP6 BEGAIN HSD3B7 RPS26 USP45 RAB34 STAT3 SIN3B SUPV3L1 NT5M NFATC3 ARID5B COX14 DEFA3 GOLGB1 UPK3A IQCN CBX1 ZNF354A RNASET2 ZNF319 CD59 ASNS BACH2 MAD2L1BP CRYGN TSEN54 RAI14 ANKRD34B BBS4 VEGFB IFIT1 PCBD1 H4C8 FCGR2C ZNF415 DENND5B PLIN3 IL1RN SSX2IP MBOAT1 NCKIPSD RCBTB1 PTPRJ STARD10 ATL2 CSNK1G3 GATAD2A COG6 ZNF175 APTX PKIA MMP17 TCL1B LRWD1 PLXNC1 MTHFR MGST2 ANAPC7 CAMTA1 ITCH CCDC117 CNPY4 BPNT2 ENO3 TMEM140 TMEM230 MMP1 SVBP PTGES MCCC1 DPH3 XKR8 DEF8 HSF2 TRMO SMU1 ORAI2 PCK2 SEMA3A PIK3C2A TRMT61A ADCY3 SKAP1 CD302 MCM3AP EEF1AKMT3 SLC7A5 TMEM170A SYK CACNA1E RTN4 USPL1 TMEM8B MFGE8 SANBR TSPYL1 PIK3IP1 RFWD3 APOBEC3A EFHC1 PDK4 FAM241A NEFH ITGAE PRPSAP2 RPUSD4 FLT1 KCNC3 EPHA4 ARV1 CNN2 C1QTNF6 SYNGR1 ARHGAP27 WDR25 ACP1 SKAP2 CYB5R1 MMEL1 JUP TMEM127 SEC31B OSBPL1A CNRIP1 GPR137B LTA UBE2D1 TMEM50B TBX6 QPCT MAP7D1 FRAT1 CD247 EPB41L2 REX1BD CATSPERG RNASEH2C CCL4L1 PLD1 ZNF879 BRD3 ASF1A MIS12 OR2W3 CST3 SRP54 QRICH1 SLC31A1 BANF1 ADK IMMP2L DSTYK DCTN5 SPATC1 FOXRED1 ADCK2 LRBA ZNF181 ZNF140 CERK EIF4E INO80E HLA-DQA2 IRF6 PTPN12 EXOC2 ACSF2 CERS6 LGSN NT5C3B BCL9 TLR10 SCRN2 ATP1A4 PDE9A ULK2 METTL21A H4C12 MAT2B COPS3 TOMM34 ECHDC2 USP35 KIF3A ACKR1 PLOD1 UIMC1 PIGN TYK2 CCR5 TTC13 TRIM26 DCBLD1 COLQ INSIG1 GOLGA8A RALBP1 KREMEN1 TTC38 TSPOAP1 TXN KLHL3 TTF2 FCRL3 CCM2 ELP3 SAMSN1 PHF23 SLC15A2 HCAR1 OXA1L GPR25 CFAP410 MEX3C ARFGAP2 FAM43A ETV7 COBLL1 VASH1 HHAT B3GALNT2 ERCC2 CFL2 DUS2 TRERF1 PISD CCND3 DNAJC21 FAM151B PCNX3 ZMAT3 ZNHIT1 TGM1 IQCB1 ANKRD6 GTF2E2 ADAMDEC1 PDLIM1 FAIM SIGMAR1 MAN2C1 DNAI3 MAVS FZD2 SESN3 GIMAP7 GIMAP5 ICOSLG HSPG2 SOX8 ZNF514 BMPR2 NUP93 CERS3 APBB2 TRPM6 MLST8 PGBD1 AKR1E2 RRAGD XBP1 RMDN3 RPS6KB2 POU5F1 PDE4A PFDN1 TXNDC12 TMEM64 INO80C ANKRD55 TOP3A TOP1MT THEMIS MRPL48 SMC1B GGH KAT2B CCDC88C MARK3 SCO2 ZNF117 TMEM45A GLS C4A ICA1L SLC26A1 SCRN3 PDGFB CHAF1A FBXL15 PVALB FRMD4B CDC42SE1 FANK1 MAPK9 TRIM22 HMGN3 ITGAL GLTP ENTPD1 PPHLN1 GRB10 EYA3 PYHIN1 MRPL35 ARRB1 ITGAX SNX1 NTAQ1 GRIK1 VPS37B PPM1F ZNF641 DTD1 LCLAT1 NELL2 PLAAT1 C4B ZNF576 NDUFB6 ORMDL3 BTN3A2 POPDC2 CLEC7A ANK3 ADA MYO5C NOL9 SIRPB2 PLEKHG5 MPZL3 CYBRD1 PPP5C CERKL EFCAB13 ENG CLEC4E TKT ARHGAP24 CORO6 PPP4R1 SPDYE2B ARHGEF18 NCF2 CPTP ZNF763 UBLCP1 MS4A6A LY6G5C SIRAL2 CITED2 GIT2 ZNF669 MEF2A ST8SIA1 HLA-DRB5 TBKBP1 UBE2E2 SPTBN1 SPAG8 MT1F BAG5 STIM2 SELPLG SND1 PHOSPHO1 SMC2 VAMP4 ITGB2 TSGA10 PPDPF THBS2 GFPT2 UBE2E3 SIDT1 TUBB4A SLC31A2 UBE2L3 DIDO1 RAB20 TUFM POLR2J3 MERTK IL23R TSFM SPINK8 SMARCB1 SF3A1 CCDC15 MPI THEM6 STN1 CASP3 MEN1 LGALS1 TAPBPL GSDMB PABPC4 PPP2R3C TBC1D14 KCNN4 GDPD3 LYZ NINJ2 BTG2 SEC22A PGLYRP1 SIGLEC5 PHLDA2 LRPPRC TCF25 DXO SCFD1 RMI2 ARF4 SNAPC5 IFITM3 PRLR SFXN3 HLA-DRB1 MGME1 ATP1B1 SLFN12L UBE4A TMEM87B KIF1C MCL1 CNGA1 PPP2R1B GBA2 FAM76B CMTM8 P2RX4 CHI3L2 MAST3 PLEKHA6 CALM3 MRPS7 NUP88 CLEC4A ESPN NTN5 FLCN SP110 ATP10D TFAM SLC41A3 ARHGAP25 GPATCH1 SNIP1 UBASH3A APPL2 TMED9 CTLA4 ZNF587B RRP12 ACP2 GDPD5 LZTS3 PPP2R5A SGSH MEI1 TNXB TREX1 GSTM3 GTPBP10 ATOH8 CAMK2D MPO DAAM1 CCT8 RNASE2 BBS12 SLC2A5 EFTUD2 COMMD7 HLA-A SLC25A24 SNU13 KLHDC7B SLC51A SSH2 TXNRD1 SLC37A1 ADGRG6 SKP1 OLIG2 PARP2 EXTL2 ATP5MK CPA3 APBB1IP TSPAN31 CCDC50 TFCP2 SLC25A41 PPA2 RNF5 GIT1 POLI TENT4A CFAP44 NSUN4 WDR55 CREB5 NSUN2 METTL14 ISCA2 DOCK2 CDKN1B RNF32 SPIB TMEM229B INTS4 VPS9D1 ARSG FERRY3 ERAL1 TNFRSF25 ATF7IP2 PLVAP SLC18A1 SH2B3 ARPC5 RAB24 COPS6 SPDYE6 HOMEZ FBXO34 UROS AHNAK KMT2B CABP1 ACSF3 AHI1 EPAS1 REEP4 RMI1 MAPK3 CD5 ZNF839 TNPO3 PRDM15 MAP3K11 KIAA0930 LRRC57 SLC22A4 SMARCE1 METTL8 MAP3K7CL GALT TCN2 MOB3C FRAT2 PUM2 PRKAB2 HLA-DQB2 PSMD4 DUSP12 SPTBN5 YPEL1 EML3 TLE4 PRKRIP1 DUSP23 HBM LCP1 MIF4GD PYCR2 ADARB2 IL40 TJP2 EXOSC1 IFITM1 RAB29 NCK2 CCDC163 ALOX5AP LRRC8D CRTC3 ACACB KDM5B POLR2E POLR1H FHIP1A SECISBP2 TYMP SLC36A1 PLAUR ITGAM PTPN1 CCDC126 FGD6 SFT2D1 ADPRH ISL2 POLDIP2 OBI1 PRKAB1 RIPK2 LTBP4 DENND6B VEGFA HNRNPLL ZFP90 IFNGR2 LYSMD4 SPEF2 MMS19 TNFSF12 LRRC46 GTSF1 MED16 PCID2 GXYLT1 SP140 SVIL MCOLN2 HEG1 NPEPPS ZC3H7A NFXL1 RPL13 CBS NCSTN UBAP1 SEC13 XPNPEP1 FCRL5 PACS1 ARPP19 HOPX ARRDC5 DNAJB4 ETS2 BATF3 RBM47 ABCB9 CHURC1 SIRAL1 NAAA DHFR PSMB3 VPS26A MYL12A NIN CCR6 CRYGS IQGAP1 CXCL10 TXK PLEKHB1 SCAP CAMLG UQCC2 CRNKL1 DLEC1 USP3 APBB3 HDHD2 ACBD4 ERICH1 CBX6 SUCO AP4E1 TRAPPC3 CDKL1 SNRNP35 SLC16A4 TMEM258 PTDSS2 DGKQ RAB27B HBQ1 AP1M2 EAF2 HNRNPH3 HEXB BBS7 PADI2 PLGRKT VPS36 DPEP3 KLHL27 SUSD6 BICD1 SHLD1 KCNQ5 GNLY DNAJB5 PSMD2 CXCR6 PRXL2B ZNF212 UGDH INTS8 SLFN5 SPSB1 NPEPL1 F13A1 LBH CLECL1 VAMP8 CLN3 TMEM237 ATP2B4 LIPA OAS1 CAMK1D PEAK1 SLC12A7 ANAPC4 INCENP PYGB PSTPIP1 HS2ST1 NCKAP1 ZNF84 ARHGAP19 SARAF ICAM5 ZNF585B NLRP12 ZNF831 TSPAN14 IDUA TFRC GALK1 DOCK7 VPREB1 MYBPH S1PR1 MTMR3 TNNT1 RGS14 TRIM4 TMEM218 RPL9 ZNF24 PTBP3 HTRA1 ADM BCAT2 CEP83 L3HYPDH CCDC174 CERS4 FAM120A ATOX1 SCP2 CASP10 UBE3B KLHL9 HPSE RELCH PREX1 TMEM116 CHI3L1 NLRP3 TOX2 CASQ1 TOR3A SULT1A2 ISG20 LSM4 SMYD3 IMMT GLIPR2 PGAM1 SLC61A1 OSBPL11 FRS3 ALDOC COX10 NSG1 MAGEF1 BCKDK ATF1 ASCC2 KISS1R FAAH

Column: JCMM-29-e70754-s004.xlsx-edges-Table_S6_Nodes_in_the_Protein-Protein_Interaction_PPI_Network_in_Multiple_Sclerosis
Genes (20): TGFB2 PTPRC HMOX1 CYBB MS4A4A HLA-DRA C3 MERTK ARHGAP25 LY86 APOE ARHGAP15 LCP2 HLA-E HLA-DRB1 IKZF1 LAPTM5 TLR2 SYK IRF8

Column: JCMM-29-e70754-s004.xlsx-edges-Unnamed_1
Genes (20): CYBB MERTK HLA-DRA TLR2 ARHGAP25 LYN MS4A4A SYK ARHGAP15 HLA-DRB1 IRF8 HLA-B PTPRC LY86 LAPTM5 MS4A6A APOE ABCA1 IKZF1 HLA-E

Column: JCMM-29-e70754-s004.xlsx-nodes-node
Genes (24): C3 SYK LAPTM5 CYBB PTPRC TLR2 MS4A4A MERTK LY86 HLA-DRA IKZF1 IRF8 HLA-E ARHGAP15 ARHGAP25 TGFB2 LYN APOE LCP2 ABCA1 HLA-DRB1 MS4A6A HMOX1 HLA-B

Column: JCMM-29-e70754-s006.xlsx-Sheet1-Table_S7_Drug_Targets_Identified_from_DrugBank_for_Five_Candidate_Genes
Genes (5): ARHGAP25 HLA-DRB1 MERTK MS4A6A SYK
